Gene lists read by software from the paper's tables and supplementary files (Rummagene). Names were converted to human gene symbols, whatever the organism studied; row order is not kept.

Genes (11): COL1A1, TOMM20, BGLAP, OPA1, ACSL4, FTH1, PTGS2, GPX4, RUNX2, MFN1, MFN2
Column: ADVS-9999-e76586-s002.docx-0-Antibody; ADVS-13-e76586-s002.docx-0-Antibody

Paper: PMC13359397
